Paper: PMC13677233
Gene lists read by software from the paper's tables and supplementary files (Rummagene). Names were converted to human gene symbols, whatever the organism studied; row order is not kept.

Column: mmc2.xlsx-Sheet3-Cluster1_Genes_in_Figure_6F
Genes (1666): IL17D, EPM2A, FYCO1, HBB, COL9A1, CXCL11, NLRP9, CREG2, CTNND2, ADH6, TBX10, H2BK1, CMPK2, CAPN14, LRMDA, FCMR, DCSTAMP, MT-ND6, RFK, PRR16, SNCA, RAB27B, KLF6, GLIS2, ZBED3, DNAJC12, CNTN1, NOX4, DMD, GABRE, AKAP3, KLRB1, MYL2, CDY1B, OR2I1, C1QTNF9B, SULF1, RASGRF1, GJA3, H2AC19, IL5, TKTL1, LTBP3, PIRT, SGMS2, MEI1, PLEKHG7, CIB3, GLIPR1L2, MSS51, SRPK3, LGALS8, LEFTY2, PDE1A, NNMT, LPL, THSD4, CFHR2, ITGA1, PAM, P2RX1, CTSS, IFNAR1, NHSL1, C4A, FGF9, SHC4, CALHM6, PIK3CG, NXPE4, PTPRH, ST3GAL4, RNH1, TTC39A, KCTD4, FPGT-TNNI3K, ZNF575, TM4SF5, DDX60L, CALHM5, SBDS, NDRG4, RNASE3, LAMA3, OTC, UGT2B10, WDSUB1, MARCOL, IRX4, KCNJ4, POLE4, FXYD3, LRRC14B, CEND1, ALX3, P4HA3, SPOCK1, SMIM10, IFI44, TINAGL1, H2AC18, TINAG, LOC128125817, POC1B-GALNT4, C5AR1, ZNF853, AREG, UBE2D4, TSC22D2, ARID5B, KDELR3, IL18, CYP2C9, ADORA1, COL14A1, SLC10A1, FAM229B, MFAP5, CHCHD6, SCIN, RAB30, INHBA, HADHB, RNF115, GPR21, MSH4, FOXO6, HMOX2, MPDZ, SCG2, OLAH, EHD3, IL18R1, SMIM30, GJB1, SERPINA7, MUC6, PRG4, DKK2, SLC35D3, TRARG1, PRSS54, ALDH3A2, FDCSP, CEACAM16, ATP8A1, TRPC3, UBE2B, ERMAP, SLC4A4, C8orf89, IL1RAPL2, FCRLA, CDC42EP5, ADGRG1, RASAL2, CYB5R3, DLK2, PPP1R1C, SCN5A, EDN2, SCN10A, SYNGR2, RTP4, AHRR, ITGAD, NREP, FJX1, CNOT11, KRT31, TIMP2, HEY2, CEBPD, PER3, LHX8, CCDC149, MEP1A, QDPR, COLEC10, ZDHHC21, TNFSF12-TNFSF13, TRIM29, LGSN, SYT9, EFCAB5, ALCAM, WEE1, UPK3BL1, RICTOR, SLC44A3, KCTD1, POU1F1, H2BC7, SLC9A2, TLCD2, E2F8, AXDND1, GALNT18, EDN3, SIGLEC6, MAPRE2, CYP2J2, CCDC54, LRRC52, CRYBB2, GPR88, C1orf198, SORCS3, OPHN1, ABLIM3, CFL2, ANGPTL6, GOLGA8Q, CETN1, SI, CCDC187, PDGFD, SLC22A9, HGD, PRIMA1, SRPX, ATXN1, SOD2, AHR, H2BC4, ZNF2, OR51E1, TBC1D4, GRID1, GPAT3, MPP4, FOSL2, OSTF1, SLC17A5, ADRB2, TMEM117, KLRF1, TNFAIP6, TMEM245, GP5, LMNA, H2BC21, CMTM1, FBLN5, FATE1, CCSER2, ST6GALNAC4, ANK2, CDKN2A, CASP4, AOPEP, ENOX2, FERMT1, TNFSF15, C4BPB, KRTAP2-3, PGC, FAM237A, GYG1, RUNX1, TMEM45B, BIRC7, CA5A, TNNI2, CAPZA3, SMIM18, APOL2, PRDM16, LEAP2, HOATZ, ADGRF1, LRRFIP1, SLC22A13, MLF1, CYSTM1, ARGFX, EPS15, CPXM2, DUOXA2, MGST3, ABLIM2, KLRC3, LDHAL6B, C22orf31, FOSB, GPR22, HOOK1, TRIM7, CSDC2, PARD3B, ICA1, MMP10, NT5C2, CSF1R, SORT1, STMND1, ELMOD1, MMP9, DDX60, CREB5, NUBPL, CACNB1, NFIL3, MT-CYB, KLHL21, IFNL3, FABP3, TMPRSS4, TFRC, MATN1, PRSS3, PEA15, MAP1LC3A, ZNF404, HIF3A, CRYAB, PRKAG1, IGFBP1, SUSD5, RAB2A, UBE2Q2, PLD5, REXO5, DAPK2, RAB12, CELA3A, ZBTB47, RIOX2, SMIM13, CDY1, FNDC5, LYRM2, DUSP8, MC4R, SAA2, SEMA3A, SLC22A23, C19orf67, TEDDM1, SPATA31H1, TMEM170B, ELOA2, B3GNT6, NDUFAF3, FAM237B, ATP8B1, CYCS, SFRP4, DUSP3, MAST2, CLDN1, IER3, ARL6IP5, STAT4, CCDC73, FRMD7, MPC1, FHL1, TSPAN5, GJB6, FHL2, GRHL1, SHROOM2, PCSK1N, CCR5, CADM4, NDUFA1, PRICKLE1, SYNC, CYP26B1, DCDC2, MMP7, ITGA3, CLIC4, CRISPLD2, LYRM9, CAV1, AMZ1, CCSER1, CAMK2B, PTGER3, RAB21, IL31RA, CYP2C19, COMMD1, PGPEP1, PTGS2, SMOC2, KRTAP10-8, CDKN2D, GOLIM4, ERICH5, RXFP4, SMIM10L2B, ABCD3, ITIH2, HTR1E, GAB1, RBP2, COX20, ZC3H12C, RBMS3, ANO5, RAB9B, TNS1, FAM47E, EPHX4, ARHGAP20, PM20D2, ATRNL1, ASCL4, SPRR3, RHOD, MATN2, TUBA3E, PBK, S100P, BHMT2, PIWIL4, FAM162A, RGS11, GPR17, SERPINA5, CASP1, KRTAP5-4, ZNF429, UNC93A, CCDC39, FAT1, SYDE1, GPRASP2, S100A7, UGP2, ADAM23, ICOS, GMCL2, H1-3, HCAR3, PLET1, TUBA1A, NAPEPLD, ORM1, KRTAP5-10, PTP4A3, OPRM1, AQP1, CABP4, STX11, PMEPA1, H2BC5, PHYHIPL, P2RY2, ODAPH, H2AC8, CPNE3, SORCS2, PTGFRN, MACROD2, PHACTR1, DOP1B, WIPI1, BCAR1, CLEC12A, ACOT2, PDE1C, ABCA3, TXNDC8, CLEC4M, PRR27, CXCL13, ANGPTL8, SPHKAP, PDCD1LG2, SAMTOR, CPB2, CXCL12, HECW2, TRIM24, DNAJC30, WT1, S100A9, C3, GNAT2, UTP14C, ANKH, CCL16, IL1R2, GTF2IRD2B, STX7, KRT17, NOXA1, CARD18, FRMPD4, IRAG2, BEST3, CCT6B, XPO4, AWAT2, MT-ND2, PGRMC2, BCS1L, HSPA4L, AGTR1, COLQ, LRRFIP2, NID1, APOC2, ADH1C, GABRA2, HIGD1A, CD59, TCTA, ALDOC, LRRC49, DPYSL3, UTS2B, EMP3, PSMB9, CCDC158, RARA, ABCB4, CCL19, FSTL3, CMC2, NDUFB3, C7orf25, TEC, PIP5K1B, LRRC17, JAK1, PRSS35, MISP3, C7, COL4A2, SYT15, PSG4, CSPG5, WNT10B, PNLDC1, ALLC, SOWAHB, TLCD4, ITGAV, ENDOU, INSL5, FKBP14, ITK, TRAK2, STXBP6, DGLUCY, ZNF541, DNAJC1, GIMAP7, GCNT4, ASGR2, LACC1, DYRK4, SMIM3, SEPTIN5, CSGALNACT1, PCDH15, CA9, GAS6, KRT13, NGFR, ATP6V0E2, SERPINF2, PIK3R3, AWAT1, C9orf43, TEX2, RD3L, CAVIN1, HIPK4, VEGFC, NR0B2, ASB4, VWA7, SLC5A1, ACSM2A, CPM, NPIPB15, LENEP, MBNL3, ADH1A, GABRB2, LAMA2, MDH1, BCHE, CYLC2, LPA, COX7B, RNF128, AKTIP, ITIH1, NAAA, NIT2, MAJIN, OR5K2, SLC45A2, AFP, TSTD1, SLC25A23, PGCKA1, GPR155, ASPA, PLEKHA4, KCNS2, PLCL1, RAB6B, LGALS3, ATP5MC1, ANKUB1, VNN1, FGF11, ACOT11, GSTM3, ETFDH, OCM, TSPAN13, DMP1, MYOT, DDI2, LGALS3BP, CYFIP2, SLC9B2, PTPRR, RHOQ, PTX3, SASH3, ALPK1, SQOR, RFPL4A, ADAMTSL5, H3C14, NRAP, FRMD5, IQCJ-SCHIP1, FOS, C1QTNF7, H2AC15, ALOX15, GPR146, MAP3K5, SLC17A4, CELA3B, BSPRY, ANGPTL3, AMBP, RSAD2, LOC127903862, EGR1, GABARAPL2, POSTN, GFRAL, OR7D2, CNGA1, PNKD, TMEM156, MCAM, CCL20, H2AC6, ACSM3, MET, PRR5-ARHGAP8, CAGE1, BIRC3, KCNE4, SIRT2, MXRA5, ARHGEF38, ARHGEF37, LMO4, IQCJ, STAT3, ME1, BRINP3, HOXC8, KLHL35, WNT7B, RNF186, ENTREP1, NEK10, CISD3, XK, KATNAL1, PRR33, SEC23A, CNGB3, SLC24A3, PSG8, ENG, KRTAP5-7, CISD1, UQCRQ, MBL2, STRIP2, MBNL1, SULT2A1, BHLHE40, KLHL32, SYNPO, SYPL2, CLEC4C, TAS2R19, FGL1, SLC2A7, GLRB, SORCS1, MTSS1, COG5, ADGRB2, RTL6, SYNDIG1, IGFALS, ASB18, ZNF367, USP28, DENND3, AHSG, BEND5, DUSP14, ADAMTSL1, ZIC4, MTMR1, DNAJB5, TLR6, LOC122394732, OLR1, GOLGA8K, OTUD1, SUMO4, NANOS1, GARIN3, C12orf75, ACSBG1, OR6C1, IL10RA, NR3C1, ARL8B, PRRG3, SMIM5, CKLF-CMTM1, KRT35, PIK3CA, NCF2, LRRC39, ANKRD34C, NR1H4, PLEKHG1, SHB, PLA2G2F, SDSL, OR1K1, EIF5A2, GPR158, PRR5, MLANA, FAM110C, ZPLD1, COL11A1, APOBEC4, FAM13C, EYA1, ENPP3, COL4A4, PCDHB10, NCOA7, IDNK, ARID5A, CCDC68, TP63, PROC, SERPINA11, ASB10, LIMS2, PCDHB15, COMMD7, ACSS2, HOXC5, MUC5AC, JAML, ZFP36L1, TCAF2, AGR3, SGMS1, SYT8, LDLRAD2, AADAC, HSBP1L1, SAMD9L, KLF4, AKAP13, PTTG1IP, C8A, TMEM179, SLC25A12, LRATD1, CYP1A1, MTERF2, ACACB, MCTS1, TREM1, COBLL1, MINDY3, H2BC26, SECTM1, SMPDL3A, LYZL4, CAPNS2, GOLGA8M, KLRC4-KLRK1, SPATA31G1, RASSF4, PLA2G4E, CD68, SLCO3A1, GRIA1, KCNJ2, SPINK9, SERPINB8, SCN3B, ADCY5, STK17B, FAM3B, SPRYD3, MPEG1, FRMPD1, H2BC18, KCNMA1, NFIC, OR1B1, EDDM13, GNG12, SP100, DIRAS2, COX14, NFIX, TMEM67, TNFRSF12A, SSR3, TTC34, CAND2, SERPIND1, SHOC2, KISS1, TMIGD3, CMKLR2, FXYD2, ANKRD30A, IFT46, GPRC5A, ARSH, NKX6-3, ANGPTL1, FAM81A, ZNF593, STARD13, EXOG, MARCHF3, STBD1, IFNK, ACTG2, PRRG4, GOLGA8T, CYP17A1, MUC16, UPP1, LYZ, H4C14, KCNQ3, SPTBN5, SLC25A46, MEOX2, CDKL2, ASCL1, MAB21L4, CHSY3, MGP, GPR85, GSTA1, LURAP1L, ITIH6, H2BC8, LMCD1, CCDC197, SVIP, NKIRAS1, SKAP1, ME3, FNDC10, CNTN5, SLC18A3, ENDOD1, OR2D2, SYBU, LMO1, RFPL4AL1, KRTAP5-8, ADH4, FAM151A, LTB, FGF12, SHROOM3, AKR1D1, CYP21A2, MANSC1, KERA, NPTXR, VGLL3, LRRTM3, TANC1, GALNT16, NAA11, NFIB, UBE2E2, DIO1, SLC4A3, CLEC3A, SSPN, PIK3IP1, EIF1B, SLC25A30, GLS, ELF5, MAFF, SLA, MTUS1, SLC16A6, LGI4, ACKR2, ONECUT1, F13B, NXPE1, IRS2, GDNF, FOXO3, ADAM21, MR1, JPH1, UGT1A1, CDK19, NABP1, VIPR2, ATP10D, STRN, EPGN, KRTAP10-11, LPCAT2, CLEC2B, CYP2W1, RNF150, PDE6A, REEP5, NTMT2, OR2K2, THTPA, GTF2A1L, PHF24, SLC17A1, TAS2R42, ALDOB, GARNL3, SLC25A16, CYLC1, ART3, NAV3, KIAA1210, DERL3, PRDM11, USP15, LDLRAD4, SPX, DGKH, ASAP2, UROC1, GBE1, OGN, HBEGF, LIN9, GOLGA8J, ABCC9, BCAP29, OOSP4B, FXYD1, WNT9A, UGT2B7, CD36, RIMKLA, GABRB1, SEPTIN6, TNMD, LRRC23, TMEM106C, SIX2, TGFBI, MGAT4A, CRYL1, H2AC12, CDCP2, KDM4C, ANKRD18A, ACOT1, PSD3, USP13, MAG, GOLGA8H, MGLL, PKIG, CLDN9, XRCC4, KCNN2, PPM1K, CAPN6, OXCT1, CD151, AGFG2, GRAMD1B, F9, SYSRN, PPTC7, MTMR11, ADGRL3, ATP5MF-PTCD1, CCN1, CNTN3, BAAT, IL27, TAGLN, FRZB, S100A8, KLF14, HBD, LAMP3, RIPK3, PHLDB2, DCBLD2, XCR1, NHLRC1, GPR62, CHN2, OR2H1, EVA1A, ARLN, RUNX2, RRAS, MT-ND5, KCNMB2, COL21A1, MCEMP1, ARAP2, MLIP, ALDH1A1, LECT2, FAM131C, LURAP1, CHRNA2, CRYBG3, RBMS2, CTF1, OR2T8, VWC2, ADPRHL1, NINJ2, ERVFRD-1, CETP, ETV1, HOXA5, ACTBL2, CCDC27, SPINK1, CEMIP, REG3G, FGG, MYO7B, UPK1B, CLMN, RGS18, MSRA, MICOS10-NBL1, KLRG1, HOXB9, CDC42EP3, APOH, SLC25A31, LIPE, CLEC1B, CRH, CCND3, SERPINE1, SERPINB7, C16orf90, MOAP1, HOXA4, LAYN, ASB8, ADAM2, DDI1, ATP13A3, EEA1, HTR3B, MUC22, NALCN, CCL15, ASB11, MAP2, DDR2, ZFHX4, ZP4, GPRIN3, PLCXD2, CKMT2, HOXD8, KRT6C, HOXC13, SPOP, FECH, TSPAN9, CLEC4D, TXLNB, BBOX1, PDLIM3, C1QTNF5, FOLH1, POLN, JUN, SERPINA3, H4C15, ATF3, LRRC20, H2AC25, KCNJ11, NPAS2, PAG1, PPP1R9A, THRB, PLGLB1, CACHD1, TMEM182, KRT32, PEBP4, ANXA1, NRSN1, DRD1, CFI, OR1M1, CFB, SLC29A2, SLC22A4, GAST, SLC24A5, ITSN2, COL17A1, PRDM12, GARIN4, OSGIN1, BTBD1, CRISP3, DOP1A, LRIT3, FBN1, MCHR2, C4B, SLC17A2, GPR87, C5orf46, PNCK, FRY, ANXA3, THRSP, EFNA4-EFNA3, GINM1, TRIB1, NEURL3, EYA4, KLRC2, INSIG1, LRRN4CL, IRF8, PRRT4, TGFBR2, ADARB1, ARHGAP10, PRLR, KNG1, SLC27A6, KLF9, TUBE1, GLCCI1, CIDEC, GOLGA8S, IRF9, MRGPRE, SNAPIN, HOXB8, SMARCA2, APOOL, CD47, RAG2, TRDN, IYD, PAX6, CHST1, EPDR1, ACSM5, TOX, SCN2B, MOXD1, STING1, SLC15A5, ASAH1, ZSCAN26, CDH6, UACA, AFM, GAREM1, MAP3K7CL, DBX2, GJA5, GDF2, SH3TC2, RDH10, WDPCP, CAV3, PDLIM1, PON2, IL36RN, ADRB1, ITGA11, GJB2, H2BC15, CX3CL1, CYP19A1, UGT2B4, CYP3A7, SAMD10, COL4A1, FABP1, KLRC4, TMPRSS7, SGCG, BHLHE41, OR52H1, TMPRSS6, SPANXB1, RFPL3, SCUBE3, FRMD3, CSNK1A1L, KRT222, PKD2L2, GOLGA8O, ABCA13, SYT15B, CP, TNNI3K, ITPRIP, FBXL7, FCHSD2, SERPINA1, FGF18, GC, CYP4F3, G6PC1, PCDHB14, SHISA4, XAGE2, RBP4, GFRA1, ATP6V1C2, IL23R, OR2B2, TSEN15, TAS2R43, SIAH2, WNT10A, DORIP1, ASPNAT, PCDHB1, H3C15, ERAP1, SV2C, INHA, FAHD1, H4C16, PSG5, IVL, CBY3, PRSS12, FAP, PLGLB2, BDKRB1, PTPN22, NDUFA9, SAA1, PACS1, DUSP26, TES, ARHGAP30, SOSTDC1, DTNA, AAMDC, AGXT2, PLCB4, PNOC, RAI14, CACNA2D1, ASPN, EHD4, GAS2, KRT5, NIPAL3, SLC16A7, SAA2-SAA4, SLC6A17, FGF1, APOF, REEP3, CUX2, CYP7A1, SPTA1, PRKAR1A, SLC15A2, CCBE1, C22orf39, NOAZFP, ITGA2, HRCT1, AFAP1L1, TYW1B, CHIT1, CXCL8, GUCY1A2, A1CF, RAP1A, P2RY14, ATP5MGL, HOXD1, CASP5, PLEKHA2, CATSPERT, MMP12, SLC23A3, SH3YL1, PHLDB1, NCR3LG1, AMY2B, CFH, SMYD2, NRK, IL1R1, DCLK2, STATH, EPS8, BMX, PRKAR2B, CCDC9B, KLHL3, FEM1C, DHRS3, RAB11FIP5, NOTCH2NLB, LRRC75A, BCAM, TRAK1, PRR15L, CYB5R1, OOSP1, PCDHB7, MAP6, SERTAD4, WASF3, LSMEM2, TMEM40, MYPN, ARL5C, TJP2, MAML2, PTGIR, GPR152, GLIPR1, SYNPO2, RAB3IP, GHR, KRTAP2-1, PDGFC, TMIGD1, KLB, MT3, H4C8, TSPAN16, SPEGNB, EPHA3, OR51B2, HCAR2, CSAG3, SLC47A2, FAM133A, GOLGA8R, XCL2, SLC22A5, ARSJ, PKHD1, COL16A1, RAMP1, ZDHHC11B, TTLL1, EPB42, MAT1A, BRS3, JUNB, TEX38, OPTN, GALNT9, MAGI2, PIGZ, CPEB3, FH, S100A4, PXDNL, GPR18, ARHGEF3, CLTB, C17orf114, TNFRSF17, LRRC3C, UPK3A, PPP2R2B, EGR2, KRT80, ZCWPW1, C1orf53, DCAF12L2, NR3C2, NEK7, ABHD18, ADAM18, SGCD, TBC1D8, UBA7, TBX15, HSPB6, GPRC5D, CNTNAP3B, INPP4B, MOB3C, CDH17, APOA5, SLC34A1, PADI1, KRT24, GOLGA8N, CCNB3, EGF, PLG, VPS35, AKAP6, MKRN3, IFI6, STARD4, CAV2, BORCS7, JAZF1, ANAPC16, PVRIG, KRTAP2-2, SERPINA12, KIF21A, DBNDD2, DNAAF3, AGRP, LCN12, PPFIA4, DUSP1, EXOC6B, AJUBA, GDF6, HK1, MTARC2, IL20RA, COL5A2, PLA2G15, CFHR1, CXCR5, CDIN1, DAZAP2, TMEM178A, VSIR, AOC1, GPD1L, TOMM40L, CHMP4C, GEM, COL12A1, SOX9, ROS1, GABRP, VCL, U2AF1L4, MAPT, TCAIM, CLUL1, F5, MFSD6, DSC3, ANKRD50, IL32, SATL1, CCL21, MAP4, PXMP4, PYGB, OASL, NFIA, ANKRD30BL, SPP1, C4BPA, HIVEP3, GSAP, RPS6KA2, GYS2, ITIH3, SETDB2, COL4A3, PHTF2, PYHIN1, RAPGEF2, ANKRD2, SLC2A9, ANO4, KCNJ8, DECR1, DAOA, MANBA, ADAMTS5, APCDD1, EDDM3A, MPZL2, EPN3, MYO1G, KIF13A, CTXND1, VMP1, AP1M1, TARS3, CCN2, TBCEL, ARSG, ENAM, SOWAHA, MTHFD2L, AVPR1A, FRK, CHMP3, LGALS9B, BTBD18, SLC30A10, TFPI2, SYNM, GABRA4, SLC10A5, TENM2, ITPKB, XKR4, EGFR, SSC5D, ALDH1L1, PPP2R5A, ALB, AHNAK2, LRRC69, RUNDC3B, TYR, MOS, S100A2, PLP2, NMNAT3, SIDT1, PAGE2B, RNASE4, RPS6KA3, GKAP1, KCNJ3, MFAP4, CD58, S100B, KRTAP5-2, TPO, SLC30A2, EPPK1, RIPOR2, RGN, IL1RAP, SRPX2, TRNP1, RNF133, PLA2G1B, THEM6, ALOX5AP, SPATA19, GPR171, STK39, SLC22A25, ZBED8, RAB33A, HSD17B8, ZNF185, SFTPA2, NAALADL2, ACOT12, RMDN2, MAFK, GPR78, CCDC7, GRAMD2B, PMVK, DSTN, SVOP, DDAH1, SULT1E1, WNT7A, PHF19, KRT23, SLMAP, BCL2A1, C11orf71, TAS2R31, MTURN, PLAC8, SLCO1B3, PCDHAC2, CSF1, STUM, PPIAL4G, NMUR2, ABLIM1, TMEM176A, APOC3, HSD17B2, AGT, ZNF25, A4GALT, MYMK, NOX1, ABCA5, EFCAB13, POF1B, CPVL, TM4SF4, IL24, SPATA6L, LIPF, TFEC, TMC3, RASL10A, G6PC2, MFN2, UBL3, VTCN1, KRT7, MYBPH, HOXD11, TCP10L, TCEAL1, ITIH5, GADD45G

Column: mmc3.xlsx-Sheet1-ID
Genes (18): EOMES, PLN, MESP2, SOX2, MYL2, MESP1, SOX17, FOXA2, MEF2C, POU5F1, MYL7, MYL4, NANOG, GATA4, TNNT2, MYH6, GSC, NKX2-5

Column: mmc6.xlsx-RNA_Cluster1_Genes-RAB9B
Genes (1665): CCT6B, ARID5A, UBA7, FH, OR6C1, PPP1R9A, SOSTDC1, SPATA6L, C1orf198, SAA2, GCNT4, OCM, CFHR2, PCSK1N, H2BK1, AKAP6, KRTAP5-8, HOXD11, MICOS10-NBL1, FAM131C, SLC10A5, DDX60, GPR22, FRY, IL17D, STMND1, CFI, SYPL2, H4C16, APOC2, SMIM30, PPP2R2B, GJB6, ASB18, H2BC8, PDE1C, PLA2G4E, PAG1, ADAM21, CAPNS2, STRN, FAHD1, CDH17, ZNF367, VGLL3, FCHSD2, RAP1A, ZDHHC21, EGF, NR1H4, NCOA7, CMC2, CFH, FAM110C, GPR17, CSF1R, OR51B2, ITIH3, GC, ITIH2, KIAA1210, COL4A3, CAND2, PLA2G2F, PER3, HSD17B2, MYO1G, C4A, SYBU, KLHL21, MAST2, AHR, S100B, DCDC2, ABCC9, ADH4, PLEKHG7, CLIC4, PPFIA4, SPX, ATP5MGL, ASGR2, GOLGA8H, DBX2, LURAP1, PHTF2, TOX, SMIM5, THSD4, FOXO3, ANKRD30A, POSTN, INHBA, GPR78, PRIMA1, H4C15, SYNPO2, SSC5D, GABRA4, PLAC8, ITGA2, SPOCK1, TNFSF12-TNFSF13, SLC23A3, STARD4, KRT31, SYSRN, KCNE4, STATH, HSD17B8, EYA4, MAGI2, CCDC187, RPS6KA3, BDKRB1, ATP6V1C2, ARHGEF38, HEY2, SFRP4, PNCK, IL31RA, REEP3, GTF2IRD2B, GRIA1, MYBPH, SLC34A1, PLET1, ENPP3, SPRR3, PVRIG, RUNDC3B, C7, RHOD, TMPRSS4, KRT32, TLR6, GARNL3, CREG2, ABCB4, LHX8, FXYD3, DCAF12L2, CYB5R1, SLC2A7, ADH6, ITIH6, FHL1, KLHL3, ERMAP, PTX3, CDY1B, RPS6KA2, H2AC8, FBXL7, G6PC1, GLCCI1, CMPK2, SP100, CCSER1, ADAMTSL1, IGFALS, SOWAHB, TOMM40L, KRT17, ZNF541, ADH1A, BCS1L, DLK2, DHRS3, RAB12, CHRNA2, PCDHAC2, GALNT18, UBE2B, NR0B2, NXPE1, VIPR2, MAB21L4, MDH1, SYT15, LYZL4, PRICKLE1, MAP2, MTARC2, VWA7, LRRTM3, DPYSL3, CASP5, PRDM11, CCDC73, GOLGA8N, SLMAP, SYDE1, CCR5, C9orf43, S100A9, GFRA1, MOB3C, FOSL2, SORT1, RAG2, CCDC197, PRR5-ARHGAP8, STXBP6, AVPR1A, IFNK, RAB33A, OR2B2, EPPK1, HSPB6, DNAJC30, G6PC2, TRARG1, HADHB, CRYBG3, ADRB2, ARAP2, STX11, GABRP, ITIH5, NDUFA1, SPANXB1, EPHA3, OR2D2, SLCO1B3, SAMTOR, GABRE, GPRC5A, NHLRC1, KCTD1, LPL, LDLRAD4, ALDOB, JAML, IVL, CABP4, ZIC4, GPR88, GAB1, PDLIM3, FATE1, RSAD2, LMO1, MSH4, GAS6, BRINP3, CYCS, ALB, VEGFC, NMNAT3, C22orf31, H2AC6, CLEC4M, MGST3, ARHGAP30, LRRC49, DDX60L, CNTN3, KRTAP10-11, ALDOC, MYPN, CDCP2, KLRB1, TNNI2, COL21A1, CP, CADM4, SMIM3, AGT, SERPINA11, CYLC1, ALPK1, KCNQ3, MEI1, SLC45A2, KIF13A, SPOP, CDK19, ABHD18, ITGA1, MOAP1, ARID5B, KCTD4, TMC3, ZNF429, POC1B-GALNT4, IL32, CAPZA3, TMEM117, ASPNAT, CEACAM16, SIDT1, CEBPD, SIRT2, CCDC158, HOOK1, OASL, GALNT9, MUC22, MR1, RNF133, GBE1, OTUD1, MFAP4, NTMT2, NINJ2, H2AC18, ADPRHL1, PRKAG1, SECTM1, MBNL1, SEMA3A, GALNT16, HBEGF, PARD3B, SLC44A3, CA5A, SDSL, AWAT1, RBP4, ITSN2, ST6GALNAC4, KCNMA1, CCN2, GLIS2, DUSP1, LRRC23, PLCXD2, NGFR, FGF12, GPR155, MMP12, C8orf89, HTR3B, COL4A1, ZFP36L1, SGCD, EFCAB5, APOC3, NALCN, LAMP3, FBLN5, GAS2, LRRC20, MTMR1, ACSM5, SCUBE3, TFEC, PXDNL, MET, HOXA4, RXFP4, SV2C, DDAH1, MUC5AC, ATF3, PPTC7, APOBEC4, NIT2, SPINK9, DUSP8, THTPA, LRRC17, HOXD1, PLD5, EPS15, TBCEL, FEM1C, CA9, CUX2, H2AC15, ARSG, STBD1, CPB2, ALDH1L1, FERMT1, EFNA4-EFNA3, EPN3, GFRAL, ASB11, PHACTR1, MMP9, PDGFC, SHROOM2, TRAK1, CSDC2, HOXB9, SUSD5, SLC25A46, TES, SLC4A4, IL36RN, BCAR1, SLC10A1, AREG, ALCAM, CALHM5, DBNDD2, JPH1, CCNB3, TAS2R19, SSPN, KDELR3, PIK3CG, KRTAP2-3, HIF3A, SLC22A5, DNAAF3, PAGE2B, CRYL1, GAST, OR5K2, MCEMP1, ITGA11, ZSCAN26, TENM2, SHB, TSTD1, LOC127903862, TRAK2, LRRC75A, H2BC26, ZBED8, RAB27B, EPHX4, CNTNAP3B, HTR1E, FGF11, PRR16, HGD, LTB, HSPA4L, MCHR2, BORCS7, PLEKHA4, S100A7, TCAIM, HBD, PSMB9, MAP6, DRD1, ZNF404, CCDC149, PRKAR2B, MLANA, CLEC2B, PLCL1, SPINK1, C19orf67, CYP17A1, RAI14, LOC128125817, PBK, PSG4, SYT15B, POLN, TBX15, EMP3, CDY1, APOH, ATP13A3, DORIP1, LRRFIP1, TUBA1A, PRRG4, NKX6-3, PTPN22, OLAH, HOXC5, AGTR1, CHMP3, PHYHIPL, NFIL3, TINAG, SLC22A23, CAPN6, AOC1, RD3L, RASL10A, ANKRD30BL, ADAM18, CELA3A, FRMD7, DAOA, CYLC2, SLC17A2, SIX2, PSG8, TMEM176A, KCNJ8, RAB21, TMEM245, PTGER3, ALDH3A2, IRF9, PKD2L2, NDUFA9, SCN5A, GNAT2, CREB5, STK39, PRDM12, RIPK3, CLTB, KLRC2, SLC25A12, TMEM170B, LEFTY2, LGSN, SH3TC2, ADGRF1, HOXC8, CLEC3A, TFRC, GEM, HIGD1A, NNMT, INPP4B, NEK10, HK1, STK17B, PGRMC2, BIRC3, NFIB, LGALS3, COL4A4, ANXA1, CYP2C9, SLC18A3, KRTAP5-10, OPRM1, CXCL13, GJA3, TSPAN16, ATP5MF-PTCD1, WNT7B, GOLGA8O, ATP10D, ADAMTSL5, CKLF-CMTM1, THRB, CRYAB, RDH10, PRG4, TGFBR2, IL23R, CSGALNACT1, LPA, MT-ND2, PLEKHG1, TXNDC8, P2RY2, GABARAPL2, TCEAL1, CCND3, FGF1, SPTBN5, TSC22D2, IRS2, CDKL2, AHRR, SMIM10L2B, PMVK, FOSB, FCMR, TSPAN13, ACSM3, IFNAR1, COLQ, ANO4, PTTG1IP, APOL2, ASB10, BCL2A1, CYSTM1, PLEKHA2, ALLC, CNOT11, SIGLEC6, NHSL1, SUMO4, REXO5, MARCOL, ICOS, ADRB1, TNMD, MAP3K5, PLG, CYP1A1, OR1M1, IL5, HOXD8, CSF1, OGN, FAM229B, MT3, BHLHE41, CDC42EP5, IFT46, CCL20, COX14, FOLH1, SORCS2, RGN, PHF24, SGCG, DYRK4, CRYBB2, TMEM106C, RGS11, FECH, CYP2J2, UPK3BL1, BMX, VNN1, FGF18, RFK, STUM, PRLR, SLC16A7, TTLL1, SRPK3, KCNMB2, SLC17A5, PON2, EPS8, LRRC3C, WEE1, DCBLD2, ACKR2, CPM, POU1F1, PLCB4, ATP8A1, NOX4, UQCRQ, SPEGNB, LENEP, ETV1, USP13, BCHE, ITPKB, SCIN, GPD1L, GPR18, CEMIP, DGKH, VSIR, KATNAL1, ELMOD1, UTS2B, DNAJC12, RASSF4, CCL21, ME1, SLC35D3, ADORA1, S100A2, MT-CYB, EEA1, DUSP26, TINAGL1, SERPINE1, SAMD9L, ZBED3, PRDM16, BSPRY, LGALS3BP, REEP5, SAA1, PEBP4, NFIX, ANGPTL1, ARHGEF37, EDDM13, SOX9, SULF1, ENAM, TCAF2, EIF5A2, ATP5MC1, DMD, CCDC7, TARS3, CPNE3, BEND5, PROC, EDN3, BTBD1, LGALS8, SEPTIN6, DTNA, KRT13, CAPN14, SGMS2, ASAP2, RBMS2, RNASE3, MAPT, CD47, TTC39A, ITGAV, EDN2, PCDHB1, ZFHX4, TRNP1, DUSP14, OR2I1, NEURL3, CAV2, DDR2, MPEG1, CACNB1, FHL2, SPTA1, KCNJ4, MFAP5, FAM237B, GDNF, AFP, LRRC14B, ATP6V0E2, UBL3, MFN2, XKR4, TGFBI, IYD, SOD2, TBC1D8, DIO1, IRAG2, BCAM, CDKN2D, ZNF853, ANAPC16, IFI44, GRAMD2B, ACTBL2, NRAP, EPM2A, WNT9A, LAMA3, CRH, RGS18, CETN1, MTHFD2L, GADD45G, LOC122394732, ABCD3, ODAPH, INHA, KRT6C, MCTS1, C1QTNF5, SRPX2, HIVEP3, COL12A1, MT-ND6, ARSH, LRATD1, TREM1, UGT2B10, RARA, GPR158, CD58, PYGB, AP1M1, CXCL12, CAGE1, SH3YL1, CHN2, GPRC5D, MPP4, HIPK4, P2RX1, AMBP, AGFG2, H2AC19, PLGLB2, CETP, GKAP1, GABRA2, C12orf75, SPATA31H1, CCDC68, FKBP14, CYP2W1, ENDOU, TEX2, PLA2G15, IL1RAPL2, GINM1, SERPINA5, ARL8B, PCDH15, MGLL, OSGIN1, CD59, FRMPD1, EXOG, THRSP, NDUFAF3, SLC15A2, PSG5, SKAP1, FYCO1, CDKN2A, FSTL3, PPIAL4G, GLS, PKHD1, FXYD2, SHROOM3, NR3C1, LDLRAD2, COL4A2, OTC, SLC2A9, SAA2-SAA4, LEAP2, IL24, SNCA, MYL2, LYRM2, AHNAK2, SLC30A10, CTF1, STRIP2, KCNJ2, NREP, TXLNB, ARL6IP5, FRK, ANO5, GOLGA8S, AKAP3, CYP3A7, PTGS2, XCR1, ZBTB47, ITPRIP, ASCL4, MOS, DNAJC1, LYRM9, RHOQ, DSC3, SULT1E1, ZNF25, MAP4, SEC23A, NPAS2, MTMR11, TMEM156, UPP1, DENND3, TMEM182, KRTAP5-2, SERPINA1, OLR1, CARD18, IL20RA, RAB6B, NRSN1, PRR33, PMEPA1, H2BC7, PIK3R3, POF1B, ASB4, LGALS9B, SLC17A1, UGT2B4, CAV3, KRT7, S100A4, ENDOD1, GPR87, KRTAP2-1, PLP2, NDUFB3, SLC24A3, SYT9, MAFK, WDSUB1, GRAMD1B, EXOC6B, CISD1, TKTL1, ADAMTS5, SCN3B, PCDHB15, CCDC9B, RUNX1, SYNGR2, ITK, MANSC1, IQCJ, CFL2, ACTG2, GAREM1, LDHAL6B, MAP3K7CL, SLC22A13, EIF1B, CCN1, SLC6A17, CCBE1, TM4SF5, TRIB1, SERPINB7, RTP4, TMIGD3, ST3GAL4, CRISPLD2, CXCL8, CLEC1B, DDI1, ADGRG1, MPDZ, MAML2, SULT2A1, ARL5C, UROC1, PGC, APCDD1, CSPG5, APOOL, ASPN, FAM13C, NCR3LG1, KRTAP5-7, SLC22A25, C1QTNF7, EPDR1, TNFRSF12A, CCSER2, ERVFRD-1, UGP2, SLC17A4, ADAM2, JAZF1, GOLGA8Q, C4B, REG3G, TRIM7, BRS3, LURAP1L, TAS2R42, GLIPR1L2, SIAH2, TNFAIP6, ZCWPW1, FPGT-TNNI3K, SCN2B, MATN2, RAB11FIP5, UGT2B7, CEND1, SVOP, PPP2R5A, QDPR, GJB2, ACOT2, PTP4A3, OOSP1, PCDHB14, CACHD1, NFIA, BTBD18, COG5, KRT5, CLEC4D, SLC22A9, PHF19, CNGB3, NLRP9, TSPAN5, GIMAP7, FAM162A, XPO4, C11orf71, RNF115, VCL, CLMN, PIP5K1B, MRGPRE, FGL1, MAJIN, KRT35, CLDN1, NAAA, SERPINA7, STAT4, CISD3, IQCJ-SCHIP1, MACROD2, GOLGA8J, CD68, ZPLD1, LIPF, CFB, GYG1, BEST3, USP28, UNC93A, ANGPTL8, FAP, ZP4, PDGFD, CYP26B1, SERPINB8, VPS35, MSS51, TCTA, CYP7A1, APOF, VTCN1, TEDDM1, ABCA5, VMP1, RNF150, PGPEP1, JUN, MBNL3, NAA11, SMYD2, AMY2B, SAMD10, ADH1C, ENOX2, PNLDC1, RAMP1, FAM3B, STARD13, IER3, GARIN3, GPAT3, GABRB2, PRR15L, SLC9A2, UBE2Q2, RNF128, LPCAT2, STING1, NUBPL, U2AF1L4, OPHN1, GABRB1, SMIM18, ARHGAP20, AKAP13, CYP4F3, ITIH1, FABP3, PTGIR, MYMK, CRISP3, H3C14, SETDB2, ACSM2A, SPHKAP, MAFF, CIB3, CELA3B, UBE2D4, SERPINF2, SFTPA2, CPXM2, GPR85, SMIM13, CHMP4C, ART3, ANKRD2, GPR62, H2AC25, SLA, PTGFRN, WNT10A, RBP2, LRMDA, PRR5, PDE6A, STX7, ENTREP1, EYA1, RASAL2, MISP3, PIGZ, SCG2, CSNK1A1L, DNAJB5, H1-3, PCDHB7, CNTN1, TFPI2, GPR146, SATL1, SMARCA2, SLC30A2, COL17A1, KRTAP10-8, TUBE1, KLF4, CCDC39, FDCSP, MANBA, MARCHF3, H2BC4, PADI1, HOXC13, CATSPERT, C5AR1, LECT2, DUOXA2, CKMT2, ACOT1, CD151, KLF9, WIPI1, SPATA31G1, PRRG3, GJB1, ELF5, E2F8, ZNF575, IRF8, CFHR1, PNOC, TSEN15, OR1K1, NPIPB15, B3GNT6, AJUBA, MPC1, ASPA, KIF21A, ADGRB2, CAV1, ADARB1, NMUR2, ANKRD34C, PRSS35, KCNJ11, GDF2, TAS2R31, RAB3IP, KRT24, LMCD1, MSRA, TJP2, H2BC15, CPVL, ETFDH, PTPRH, LRRC52, CCDC27, MEOX2, KLRG1, ZC3H12C, CYP2C19, AMZ1, FOS, GNG12, MTSS1, TSPAN9, PRKAR1A, TBX10, ARHGAP10, CNGA1, INSIG1, KLHL32, LTBP3, DAPK2, IL27, RIPOR2, CYP19A1, IL1R2, GMCL2, SERPIND1, HOXA5, NR3C2, IRX4, LRRC39, FBN1, SLC25A23, H4C14, LIN9, CBY3, PRSS54, SLC22A4, NOTCH2NLB, RRAS, TBC1D4, S100A8, DDI2, OR51E1, F5, A1CF, KLF6, CASP1, ABLIM3, GTF2A1L, NPTXR, WNT10B, GLIPR1, CYFIP2, PIWIL4, LMO4, KNG1, LCN12, IL1R1, FAM133A, PLA2G1B, TEC, AGR3, EPGN, COL14A1, PIRT, LIPE, NKIRAS1, DGLUCY, GPR152, CHST1, TNFRSF17, PRRT4, FGG, KRT80, GHR, KLF14, ASB8, SOWAHA, LSMEM2, COL5A2, AFAP1L1, DIRAS2, PHLDB1, TNS1, MMP10, TLCD2, CMTM1, PYHIN1, ROS1, SLC5A1, LRRC69, C4BPA, NANOS1, OR2H1, EHD3, RNH1, GRHL1, A4GALT, SMIM10, C22orf39, CXCR5, FRZB, CASP4, MUC16, DERL3, MYO7B, S100P, IL18, ITGAD, NAPEPLD, SHOC2, MINDY3, CCL19, ELOA2, UPK1B, OR52H1, PRSS3, ALOX5AP, CMKLR2, TMEM40, GOLGA8T, SEPTIN5, PGCKA1, ABCA3, EGR2, KRT23, INSL5, GSTA1, ACSS2, FABP1, DMP1, ERICH5, AWAT2, GOLGA8R, FAT1, NABP1, XAGE2, COX7B, SGMS1, P4HA3, ALDH1A1, EVA1A, MC4R, FRMPD4, ATXN1, FXYD1, NID1, OPTN, IL1RAP, LRRN4CL, IDNK, ORM1, AKTIP, TAS2R43, PDCD1LG2, WDPCP, MGP, FNDC10, SBDS, PEA15, PPM1K, MFSD6, SERTAD4, CLUL1, RMDN2, HCAR3, CCL16, GPR21, ALOX15, SPATA19, LIMS2, NOAZFP, CTSS, MLIP, CLEC12A, LGI4, KRT222, GPR171, ACACB, GARIN4, F9, KDM4C, OOSP4B, USP15, SLC25A16, NAALADL2, TNNI3K, LRIT3, SLC24A5, SNAPIN, WASF3, TMIGD1, LYZ, PDLIM1, OR1B1, ANGPTL3, KLRC4-KLRK1, EGR1, SYT8, PSD3, MKRN3, CXCL11, CSAG3, ABCA13, H4C8, COL11A1, XRCC4, TMPRSS7, TMEM45B, TYW1B, MUC6, COL16A1, VWC2, CYB5R3, GYS2, CTNND2, PLGLB1, HSBP1L1, TRIM24, SSR3, GUCY1A2, ASCL1, SLC27A6, CCL15, SPP1, ZNF2, SLC9B2, XCL2, PHLDB2, PIK3CA, OR2K2, ANXA3, OR7D2, ABLIM2, IFNL3, COL9A1, GP5, LRRFIP2, KLRC3, MLF1, NCF2, RNF186, RFPL4AL1, MAG, ANKUB1, AQP1, GOLGA8K, LAMA2, SYNC, BHLHE40, XK, COLEC10, ACOT12, ARHGEF3, KRTAP5-4, NOXA1, PIK3IP1, MAPRE2, RAPGEF2, H2BC21, CD36, RNASE4, PCDHB10, ACOT11, SLC4A3, GSAP, DKK2, KLHL35, SYNM, RTL6, SHC4, KERA, SHISA4, IFI6, AADAC, HCAR2, CDIN1, RFPL4A, MBL2, ZNF185, SRPX, C7orf25, MT-ND5, ERAP1, LMNA, TM4SF4, PAX6, C5orf46, ARLN, GPRIN3, KLRF1, GDF6, MAT1A, ANKRD50, C4BPB, APOA5, DAZAP2, PM20D2, AGXT2, SYNDIG1, MCAM, H2BC18, MOXD1, DOP1B, BHMT2, BIRC7, AHSG, TAGLN, CHIT1, KLRC4, PKIG, ADAM23, EHD4, F13B, FGF9, NDRG4, TRDN, NXPE4, MTERF2, BCAP29, TNFSF15, CALHM6, H2BC5, SLC47A2, SERPINA12, TLCD4, CYP21A2, ZDHHC11B, C8A, SORCS3, CPEB3, TPO, ANK2, WT1, COX20, RASGRF1, TMEM179, CAMK2B, COMMD7, CIDEC, TCP10L, ME3, TRPC3, CNTN5, ATRNL1, ZNF593, BBOX1, ACSBG1, HMOX2, PPP1R1C, DECR1, CLEC4C, TANC1, GLRB, MXRA5, GPRASP2, ABLIM1, FOXO6, NEK7, GRID1, PRSS12, SYNPO, SLC25A30, GSTM3, C1orf53, C1QTNF9B, SVIP, C16orf90, MMP7, UACA, KCNS2, P2RY14, TRIM29, EDDM3A, RIMKLA, HRCT1, CDC42EP3, CAVIN1, KRTAP2-2, RBMS3, JUNB, ICA1, ADCY5, SERPINA3, SLC16A6, IL18R1, CX3CL1, LAYN, UTP14C, C3, AKR1D1, ONECUT1, HOATZ, CTXND1, CACNA2D1, PTPRR, NT5C2, SLC29A2, RUNX2, ALX3, FAM237A, UBE2E2, TYR, FAM81A, AGRP, COMMD1, KCNJ3, KISS1, SASH3, OSTF1, TIMP2, MYOT, DUSP3, MPZL2, HOXB8, MATN1, TP63, ENG, BAAT, ATP8B1, POLE4, RAB30, FNDC5, CCDC54, NFIC, SPRYD3, RICTOR, WNT7A, MAP1LC3A, THEM6, FAM47E, HECW2, SLC15A5, FAM151A, DSTN, IGFBP1, EFCAB13, UPK3A, FJX1, AAMDC, SORCS1, H3C15, H2AC12, TMPRSS6, DOP1A, FRMD3, RIOX2, ASAH1, DCSTAMP, SCN10A, SI, PRR27, MGAT4A, ANKH, NAV3, CLDN9, SLCO3A1, PDE1A, ARSJ, CHCHD6, MTURN, UGT1A1, DCLK2, SMOC2, PACS1, AOPEP, AXDND1, PAM, EGFR, TTC34, JAK1, NRK, FRMD5, NOX1, OR2T8, RFPL3, AFM, NIPAL3, SQOR, LACC1, TUBA3E, ADGRL3, KCNN2, MTUS1, PXMP4, TMEM67, PNKD, ANKRD18A, COBLL1, OXCT1, ARGFX, GOLIM4, CDH6, SMPDL3A, FCRLA, ITGA3, RAB2A, EPB42, TMEM178A, KLB, HBB, STAT3, MEP1A, GOLGA8M, GJA5, ANGPTL6, C17orf114, IL10RA, TEX38, CHSY3, SLC25A31

Column: mmc6.xlsx-RNA_ATAC_Overlap-RSC1A1
Genes (360): CA5A, ARID5B, MAJIN, UACA, JUN, STK39, HSBP1L1, CKLF-CMTM1, STX7, SGCG, CASP1, SLC25A46, LAYN, MC4R, C22orf39, SMOC2, RMDN2, AKAP6, CEBPD, PRR5-ARHGAP8, HOATZ, CRISP3, VPS35, CLUL1, SMIM18, KLB, IL31RA, SLC22A13, CYP2W1, CD59, G6PC2, GHR, CACNA2D1, MR1, PPIAL4G, AFM, COL4A3, TNFRSF17, TGFBR2, CNTNAP3B, HTR3B, CDKL2, SIAH2, NID1, LTBP3, BCS1L, MMP9, ITK, ETFDH, FAM131C, STBD1, SCN5A, EFCAB5, TNS1, MUC6, COL12A1, ERMAP, C7, ODAPH, GLS, THSD4, ABCA13, PLA2G1B, ANKRD2, P2RY14, NCOA7, CCBE1, ZC3H12C, CRISPLD2, GDF6, PER3, ZNF25, SP100, SPHKAP, OOSP4B, GRIA1, THRB, GOLGA8R, MAFK, CBY3, FEM1C, EMP3, RSAD2, KRTAP5-4, CCDC158, GPR171, CRYAB, TLCD2, TEC, GDNF, JAZF1, MYPN, SLA, KLF14, PPP2R2B, ETV1, CMTM1, LAMP3, SORCS2, SLC9B2, IRS2, HTR1E, SEPTIN5, TPO, SYT8, SPTA1, LPCAT2, AVPR1A, PTX3, INSIG1, CHRNA2, ATP13A3, DORIP1, PARD3B, MAP2, MATN2, GP5, NPIPB15, FAM110C, MTURN, SV2C, PRR33, KRTAP5-2, GARIN3, NEK10, IFI6, SECTM1, CDC42EP3, CAPNS2, APOC3, RBMS3, SVIP, COL4A4, PBK, STX11, AKTIP, IRF8, MUC5AC, RTL6, SULF1, EGR2, HOXC13, VCL, OXCT1, EPHX4, SGMS1, PRDM16, LOC127903862, PLA2G15, SLC17A5, MOS, COX7B, ANO5, SLC18A3, GPD1L, MAPRE2, CREB5, LRATD1, ASPN, ATP5MF-PTCD1, CD151, HOXC5, CNGB3, RBP4, SULT2A1, DUSP8, ENPP3, ALDOC, APOH, GPR87, TMIGD3, MANBA, VNN1, NPAS2, RAP1A, PLEKHA2, GRHL1, LGALS8, REEP3, SLC25A16, PEBP4, GPR158, PAGE2B, ASPNAT, RAB12, ICOS, CYP2J2, CASP4, SOWAHB, GALNT9, PIK3IP1, ITIH6, AQP1, AFP, RNF115, RNH1, NFIL3, HK1, PNKD, PRSS54, TEDDM1, WNT9A, VIPR2, TARS3, DBNDD2, GABARAPL2, PYHIN1, ME3, COL4A2, LOC122394732, SYNDIG1, SMIM13, ZBED3, DNAJC12, CCL20, C12orf75, PRR5, SERPIND1, ZNF541, NOTCH2NLB, TSC22D2, ALLC, NDRG4, PLEKHA4, CMPK2, CPVL, MGLL, GPR78, GJA5, WNT7B, ZNF2, WNT10A, FGF9, AHRR, UPP1, ELF5, ANAPC16, TNNI2, KIF21A, MSS51, POLN, CETN1, PNOC, SPRR3, IRX4, IVL, MOXD1, C5AR1, ADAM18, COL4A1, GNG12, OGN, CEND1, STAT4, COL9A1, DPYSL3, SERPINF2, ART3, USP28, DTNA, GAS2, HOXC8, PLET1, CCN2, ZDHHC11B, A1CF, PTP4A3, SI, FAT1, S100P, KLF6, IL18, OOSP1, BCAR1, FAM47E, C5orf46, USP15, E2F8, DKK2, IGFALS, VSIR, BEND5, RGS11, CPEB3, ENAM, CCDC27, SHROOM3, CCDC39, TTC34, GPR146, CHN2, HOOK1, LRRFIP2, ANKUB1, FAHD1, CYFIP2, ADAM2, CTNND2, DENND3, H2AC25, SSR3, CXCL8, SPINK1, ERICH5, SH3YL1, THEM6, CCDC7, GLRB, NABP1, PADI1, SLC2A9, NUBPL, CASP5, HEY2, CSNK1A1L, CDIN1, PDGFD, GOLGA8H, PXDNL, UNC93A, EPM2A, EXOG, RAG2, EPPK1, OASL, ITGA2, DDI1, LRRC49, RPS6KA2, CPNE3, ITGA1, PTPN22, DAOA, NAAA, GOLGA8Q, UPK3A, ANKH, LYRM9, CXCL11, LDLRAD4, SLC4A4, VWC2, SLC24A3, ASAP2, CYP3A7, ALB, CARD18, TFRC, TRARG1, MPEG1, CNTN3, FJX1, BCHE, APOA5, PDLIM3, SIX2, BBOX1, H2BC26, CPXM2, GC

Column: mmc7.xlsx-PC-CEPT1
Genes (7): PCYT1B, FLVCR1, CHEK1, CHKB, CHPT1, PCYT1A, PEMT

Column: mmc7.xlsx-PA-PLD1
Genes (5): AGPAT2, DGKA, GPAM, GPAT4, PLD2
